Source: Rummagene, which extracts columns of genes from supplementary tables. Genes are given as human symbols even where the study used another organism, and not in the table's order.

Genes (2441): KDM3B MARVELD2 OPCML NLRP3 DARS1 CRTC1 SLC2A12 GRHL2 NR1H2 SGIP1 EBNA1BP2 RND3 NPTX2 MISP RPS6KA3 NCS1 PGF PCDHA4 RELN KCNMB1 ZNF608 ZNF430 CCDC81 PCSK1 SHOX2 ACO1 ETV1 CHRM3 STAT5B ANXA2 MATK ZNF236 CLEC18C RNF152 CNTNAP5 CA5A FOXN2 ZNF257 IMPG1 ZNF827 RCBTB2 TPGS1 GRIK5 PLPP3 ZNF341 CCHCR1 GPRC5B ADAM19 SCIN MALL KCNMB2 IRAG2 TSPAN9 LRRC4C ATXN7L3B LRBA AMER2 ARRDC3 RRAGC HYCC1 CSMD3 CPLX3 HASPIN UBASH3B PCED1B APBA2 WIPF1 CLDN23 ARHGEF5 DISC1 CERKL NRBF2 MRPS33 RAPGEF1 CDK17 TMPRSS5 SIM2 PLXNA1 USP35 SPTBN4 GABRG3 SLC6A19 OR10AD1 MC4R DOK5 ARL9 GPR156 IGSF21 XKR5 UNC5B NHLH2 NEXMIF ZNF418 FBXL7 CRISPLD1 SOX1 TSPEAR STK39 BBX PRAMEF17 FAM110B COA7 USP17L10 FABP6 APOBEC1 NECTIN1 FBXL16 FRMD1 LHCGR TM9SF4 PTGR3 BAIAP2L1 C11orf87 GPRIN2 PIAS3 STAU2 CPXM2 HDAC9 MVB12B ADAMTS1 GSTP1 BMERB1 LRRC9 FOXN3 KHDC1 CA8 PDE6A INAVA NBPF6 RGL3 ACOXL KARS1 SCOC CLEC4A CTBS PTPRU DDR1 NT5C1A CAND1 SLC26A7 GSDMD TEX29 SRXN1 NFIA DDX11 KIRREL1 DEXI UTP14A PKD2L2 ZNF334 TMEM250 ZNF320 POU6F2 MAP1LC3A MPPED1 SEMA3D SLC38A10 QPCT KLHL38 TM4SF1 BPNT2 RNF43 TRAPPC9 UBE2I ARG1 SLFN11 XIRP1 ID2 CCBE1 KIRREL2 PRKAA2 ADAMTS3 CACNA1A DCSTAMP ZNF385D PPFIA1 MGAT5B UQCRFS1 TTC9 GRB7 COX7B2 GRIN2B ATXN1 RHOBTB1 PRIMA1 TENM2 WASF3 PLAGL1 KIF12 SLC39A11 PMFBP1 MAP3K7CL POU2AF3 MINAR1 CCR7 SIX3 HES2 MGLL RBM38 RASD1 SARM1 ZBTB43 RBFOX2 NRK NCCRP1 LAMA2 FGD6 FCN1 NUB1 ERH C5orf47 SMPD3 FCER1A FAM111A ATRIP SLC35D4 ARL4C NEGR1 PCDHGB6 KCTD1 FOXE1 PARD3B CLIC4 LRFN2 CDK5R2 GNG4 TRIM49 TMEM181 MET RIPK2 IDH2 PITX2 C16orf78 EEA1 SLC14A1 TANC2 DMRT3 ZFP37 GJC3 TNFSF18 ATXN7L1 COL22A1 MTFR2 HNF4G TBC1D3B NPM2 GP6 SLC12A8 PREX1 SSTR1 DLX2 FKBP1A LRP1B HS6ST2 KLRG2 H3C8 BTRC MTCL1 BCL11B VSTM5 NAALADL1 NNAT GGACT RGS3 CES5A ARID5B SLC25A42 MSI1 KCNG4 FLRT1 NADK TPSD1 PRSS16 HHAT RCAN2 NEDD4L IFNG KRT15 SORL1 SYT16 ACSS3 KLHL1 TMTC4 TINAG PHYHIPL IFIT2 KLF13 CD37 FRAS1 MTMR7 VOPP1 CDH22 RNF215 CDKN3 PLA2G4A KLHL42 FBN2 ATP4B ZNF177 USP3 OVOL2 RANBP2 AVPR1A TMEM94 MANEA FXYD6 TMPRSS11A VRK2 CPA2 B3GNT5 ZSWIM4 PPP6R3 SOS1 TOX KATNIP SLC1A7 B3GLCT CEP72 EDN3 ZNF486 COLGALT2 DCTD ANXA2R DACH1 LRRC8D MYOM2 TSPAN8 ZDHHC15 OXNAD1 GLRX3 TWIST1 GPR158 SFMBT2 CCDC88A ZNF677 SACK1B DEFB109B LMAN1 SCG2 PRKD1 ANKLE2 C1orf115 SERPINB6 SLFN13 ANO4 SPINK7 ADARB2 NR4A2 DPF3 MASP1 RNF207 IL18R1 TRIL CNPY1 FHL5 RYR3 KLF2 QPRT CCDC39 MTMR12 PHF2 CAPN13 HIVEP2 POU5F1B CHRM5 SLC18A1 WLS PAM AP2A1 KIAA1328 PDE10A FMN2 DDX20 EGFR RANBP6 RBM27 BNIP5 ADCY5 SIN3A CEACAM6 AGAP1 PDIA5 KIRREL3 CLVS1 TREM1 BHLHE22 CAMTA1 ZNF93 BTC ZNF618 SLC6A14 SLC36A4 LGR4 AKAP7 PRSS48 PEX5L PABIR1 STAP1 CD180 CNKSR3 GRXCR1 OTOF NTHL1 IPO8 DRD5 SIGIRR ALX1 FAR2 CHMP4C NRXN1 OSBPL7 ZNF521 TBC1D3 ETFBKMT ACSM6 C12orf42 MYCN PIK3C3 CGAS FERMT1 FBLN7 ROBO2 DUSP18 RCAN1 C1orf216 RPS6KA2 COL2A1 ENTREP2 YJU2B SMARCAL1 H6PD POU5F2 IPMK KCNIP3 RAD51B RGS4 GOLGA5 IFNGR1 LYPD1 WDR33 SERPINB4 MX1 NSMAF VASH2 SH3BGRL ETS2 PRKAG2 SERPINH1 SLC7A14 ASCC3 METTL4 THTPA TPK1 BOLA3 ANO2 AP4E1 LMNB1 SLCO2B1 CACNA2D4 GNAL NTM CSMD1 FAM174A EEF1A2 SH3GLB1 WSCD2 MMS19 LANCL2 ZFAT MEGF11 DTNA SCAPER RBP2 RPTOR CYTL1 KDM5D IBTK CMYA5 JMY HIVEP3 PCDH15 CLTC ARNT2 TPCN1 PDPN ZNF135 SLC35F6 FRMD3 CACNA1E ROCK1 PRXL2C TMPRSS15 ANO1 ANGPT1 ACR MELK FGF13 REST POU2AF2 PBX3 ZNF415 RALGAPA2 NKX6-2 NACC2 DUSP26 MUC6 SPATA19 LHX5 SMOC2 TMX2 BEST3 MYCL ZNF91 ESM1 ECE1 DNAAF5 ATRNL1 FSCB FAM163A IGFBP5 VRK1 CFAP299 PLEKHG1 THBS1 FGGY SIL1 LIFR CHST8 PIEZO2 SORCS1 CDH20 SLC30A8 EXTL3 CYBRD1 SULF2 PTPN18 TPH1 CLCNKB ADGRG6 NLGN4Y KALRN CADM1 PKHD1 APRT POU2F2 HPS1 RASAL1 KYNU KCTD3 MUC15 SCG5 ZNF737 DPP6 ELAVL2 FAM135B RASEF KIF13B SMARCD2 SLC2A3 CCDC60 KDF1 IRF2 BCL2L14 TBC1D16 AGPAT4 CCND1 TMEM260 RFTN1 TNFRSF19 DDX3Y FEZF1 MAD2L2 TMEM130 BMPR1B SHROOM3 KBTBD12 PDE3A HS6ST1 ZNF532 MYO1B PLEKHA6 LTO1 RPL22L1 ZSCAN12 BCL2 SAMD5 FOXI1 ATP5MC3 KSR1 INPP5B BICD1 GLCE BOD1L2 SLC6A5 NLRP1 NT5DC3 ITGB6 RFC3 PROKR2 CASP3 MRPL33 SNX19 UNC5D DHRS12 ACTL10 SLC44A2 C12orf75 PRDM9 MRGPRE WAPL KRTAP10-11 SH3PXD2A PRR15L NEURL1B SGMS1 MS4A15 ZNF517 H1-3 MTNR1B BCL2L13 WBP2NL CDH12 HERC2 FAM13A AMER3 MAGEA6 PRUNE2 CRACDL LOXHD1 TFAP2C OPRD1 PREX2 PCSK5 TRPM5 ZNF808 HPCAL4 GRIA4 PALM2AKAP2 IL20RB CRB3 OLIG1 PLPPR4 PITRM1 PRKCE INSM1 TUSC1 IL4R GCNT1 BCHE DMPK SLC13A3 KRTAP10-10 NCKAP5 PNMA2 MRPL13 ETS1 TTLL10 SMIM21 ZNF253 HOXC4 WDFY2 MME SOX17 TOX3 TECRL ENPP6 B3GNT8 RMI1 RUNX1 FTMT CPLX2 CBFA2T2 NRG1 ESR1 GLIPR2 FSHR FOXA2 MAGEA3 NID1 GPR37L1 RFX8 TMEM163 STC1 MAB21L3 GPR139 CPSF4L PRAG1 SGO1 MDGA2 ZNF331 SLC16A14 TMPRSS13 PCP4 PTMA CLDN9 GALR1 PLXNA2 KRTAP10-12 VSNL1 HORMAD2 CCDC85A TBC1D32 NPVF ASCL1 SLC35G2 RHBDL2 PTPRN2 RTL6 CEACAM1 PLK2 MSN PABPC3 DEUP1 SHB RAB39A PLS3 SMARCA2 TMEM132D HERC6 NHLRC2 OR14A16 FOXC1 POF1B IRX1 TSNARE1 MGMT ACTC1 CSNK1A1L TGM3 TEX26 RIN1 R3HCC1L RANBP3L CDH5 SVOPL SATB1 CBY2 CHST1 GHITM FAAH2 NREP UXS1 MYO18B NEK2 CEP126 IFT22 LDLRAD3 RWDD3 FGF14 SACK1D CASP4 FBXO33 ABR CLIC5 RBM19 DDX53 AIFM2 HMCN1 PNPLA4 SCNN1A AGK PLOD2 ARX LIG4 STEAP2 HAPSTR2 DEPDC1 SMUG1 TPBG CAP2 CLEC19A SLITRK1 SAT1 CHST10 GREB1L GABARAPL1 DENND2B SOX9 UNC5CL UQCC4 C12orf56 DECR1 STAC3 TNNC2 LRCH1 BMX AKAP8L SPMIP5 ELMO1 KCTD16 GPR108 CAMK2N1 PROX1 RAB3IP VWA2 CDH9 NXPH1 CACNA1C IRS2 EYA2 SLC22A16 NSUN7 CD109 TMEM87B CNTNAP2 C1orf174 SLC17A6 DCC TBC1D30 CDH18 ZNF671 PRDM1 RNF212 CDC42EP1 CEP104 TTL NOL11 AKAIN1 NDUFC2 PDX1 MFGE8 FOXJ2 ZNF322 OR1F1 CDH8 SMAD2 KITLG ZNF568 CXCL11 SORBS2 FOXN1 SQOR CFAP61 ST6GALNAC3 NOVA1 TRIM27 THSD7B PRMT3 ARHGEF28 PARP14 ANXA1 PTPRM ELAPOR2 TMC7 SLCO1A2 MCHR2 CARS2 LIMCH1 SLC22A17 POU2AF1 GPM6A FAM20C MRAP2 C14orf39 NUAK1 ZNF667 RAPGEF4 ST8SIA2 MAP7D1 ZNF74 HECA EFNA5 NRG3 NDUFB4 AJAP1 CLEC11A GPRC5C VAX2 MAP7D2 ASAP1 ZBTB40 LRFN5 UBE2QL1 ZNF624 NUF2 ARHGEF16 G2E3 MSANTD1 PYROXD1 MGAM2 JHY MYEOV ZFP42 TBL1XR1 SUPT3H SPRR2F HSPB2 DMRTA2 RAB20 MAP10 NEUROD6 PMEPA1 DDX1 DCHS2 TAS2R41 NYAP2 ZNF462 PTHLH CBFA2T3 JRKL TLL1 KDM4C GPR6 KIZ RIPOR3 MEX3B ANG MYMK SMOX AUTS2 DLC1 FLT1 TPO ZNF717 SIGLEC15 ACOT9 GRIA1 SIAH3 VWC2L KLF16 ALLC SLC2A5 HMSD STMN2 PCOLCE2 HOXC13 TBX18 MYT1 JADE1 P2RX4 GNAQ ZNF716 LHX3 USP2 TRIB2 STARD13 KCNK1 DPF1 MED30 TBCD EPB41L4B CCN6 CTSH CBLN2 YWHAZ LGALS8 FNDC3A PHIP CHODL ZNF429 S100A7 PCDHB5 LNPK ITGA9 HSPA1L SMYD3 ZNF397 EPHX1 BLK DAOA FSTL3 SKA1 PPIE ZNF423 SLC14A2 ARHGEF38 THSD4 NKAIN3 PDCD6IP ZNF730 MPDZ ADGRF1 ZNF300 LLGL2 PPM1A ENOPH1 PID1 ZNF597 DAP PRRX1 SIPA1L1 SPTLC3 OCA2 DMRTA1 MTMR8 ETV6 KCNG1 NLGN3 ZIC1 RAP2A EPHA3 NABP1 AHRR LHX2 PDGFD MTX3 SIRPA THY1 TNFRSF25 FOXP2 FAM20A IVNS1ABP RNF186 NFATC2 PCSK6 TRIT1 GAL CXCL17 SERPINB8 CRHR1 SYT1 POLI TMEM255B TMEM176B STAP2 NOTCH2 ISL1 ZFHX3 CXCL3 UBXN2B LAMA3 PHACTR3 HOXC11 CPXCR1 PSMB5 KCNK3 SPATA31D1 LGI4 SCAND3 EPDR1 BTBD3 KLHL24 C8orf34 FBRSL1 FBXO17 RSU1 TMC5 VWF SNCA SERGEF CCDC80 ZNF217 DNMBP MGAT4C PRIM2 SLC5A8 IL22RA1 GRIK3 NTAQ1 CDH2 FAM171A1 OR1C1 SNTG1 LRIG3 PCNX2 HIPK2 PKIA TM4SF18 TBX3 NBAS UBE3A USP18 ZNF12 MFSD2A SYT4 ANKRD33 PLBD1 ACER2 C19orf84 CLEC2L FERD3L ZNF665 MADCAM1 MACROH2A2 CACNB2 KCNJ3 BOC PCDH18 C20orf203 TRAFD1 TLE4 NFIB TACC2 EMP2 FAM110A ZNF718 RASD2 MBP KCNA1 RAB37 ANKRD30BL RABGAP1L KCNQ5 TIMM8A RGS13 RASAL2 ATP9B ACSM4 PPARGC1A B3GALT1 IFIH1 MEX3D ZNF573 YAP1 DMP1 KIAA1217 CLDN10 MAGEF1 ST6GAL1 HUWE1 SYT3 ST6GAL2 GAS6 KCNG2 CD200 ZFR TENT5B CRISPLD2 ZNF214 SCHIP1 GABBR2 ADPRH SEMA6D SOSTDC1 MTUS1 ABCA1 NALF1 GRIK2 PCDH20 ZNF506 KRTAP3-1 PARK7 NEUROD4 USP10 VPS26C TNFSF8 CBLB B3GALT2 STK32C ZNF33B EDARADD BRINP3 TMEM121 IGFBPL1 MAPK10 ATXN10 FGF3 NCAM2 SPRY3 ST14 H3C7 KCNJ6 TP53BP2 L1TD1 APCDD1 TENM4 ZBTB7C SP3 SUCNR1 RTN4 CAMKK2 RMDN2 ZNF471 SASH3 MN1 ERG GMPR FCRL5 SMR3B MDM4 ETV4 IGF1R CASP6 KRTAP5-5 PLPP2 UBIAD1 SSTR2 CUBN CASZ1 STOML3 TAS2R38 TRAF1 AP1B1 DCAF4L2 MMP16 INSIG2 JARID2 PCDH10 FAM178B DUSP22 RUNX2 CLDN4 KCNMA1 SOX4 FLRT3 SVEP1 ODAD2 IFT70A ASB4 NMNAT2 PI15 NXN SYCE2 QTGAL HESX1 OTP SPOCK1 DSG2 ANKRD62 CDKAL1 TCF4 CBR4 KIF26B CLINT1 MMP8 E2F7 TMEM108 ICE1 PELI2 ARPP21 SRGAP2 TTC7B C1QL3 NAALADL2 DLGAP1 SH2D4B H2BC11 ADCYAP1 PCDHB2 ELAVL4 KCNQ2 AP1M2 LGALS3 KLRB1 COL18A1 NDN PLCXD3 KIF2C HINT1 TP53TG3B CACNA1B KCNA5 IZUMO1R CELF4 HHIPL2 ARHGEF7 GOLGA7 XXYLT1 CXCR4 GARNL3 ACSL3 WHRN NSMCE2 TBC1D3C CPQ CLXN PERP KRT8 NAA30 MAPK4 ZNF84 UTRN FAM111B FAS KLF7 TSHZ3 SELENOP TESC CDC50B PLD1 CFLAR RFTN2 MMD SPATS2L EMB COA6 TLCD5 ZFP36L1 LRRC34 RORA PRPH ZNF518B ACKR1 DLG2 NHLRC3 NRP2 CHFR GRAMD2B AOPEP C8orf89 BRINP2 AK9 RNF217 ABLIM3 FAM163B C1QTNF1 EPB41L3 HPSE2 REG3G SLIT2 B4GALNT3 ROBO1 NTF3 ADAMTS18 POLR3B SMAD9 USP28 GSG1L RPN1 RFX1 ZMAT4 LRRTM3 TMC4 FGD2 ICA1 PLSCR1 KRTAP12-2 BEND3 SULF1 SMIM12 C19orf81 PRRG4 TARS1 CYP3A43 OR4N4 MCTP2 IRF7 ATP6V0A4 RAB17 PTP4A1 NTNG2 FOXP4 VCX3A PKN2 SLC1A2 ACTR3B ALDH1A1 GLB1L3 GSTT4 MYO5B CYFIP1 TET2 KCNH7 STMN1 CTSC TEKT5 DRC11 TBC1D1 SCFD1 INSC SEC61G GPR26 KRABD4 TJP2 BMP8A SCRT2 EML4 CEP68 RAB3C POMZP3 BARX2 HDAC4 NUFIP1 TDRD3 CHD7 OSBPL11 PSPH SLC6A17 RREB1 XKR7 ALPL PHGDH FCHSD2 SCAMP1 DTX1 POU2F1 SLITRK5 TMEM217 CLPTM1L ST8SIA3 RPGRIP1 PLXNA4 TYW5 ZNF136 FHIT USP51 ZIC4 DCAF12L1 EPM2A ZBTB46 SLCO5A1 FBLIM1 DCX TRPM2 GZMB HDAC8 RRAGB IRX4 RUNX3 OR5AK2 PROM1 LIPK EGFL7 TRIM5 MAP3K19 PHLPP1 ZC4H2 CDC42SE2 EIF3D LTB4R2 MEP1B LONRF2 CRACR2A INHBA LRRN1 SMYD4 ARAP2 ARPP19 KLHL14 SYT12 SMIM30 STOM COL14A1 PKP3 SLC28A1 GALNT14 ADAMTSL1 TTC39B HUNK FCN2 EPB41L2 DIAPH2 SLC25A51 DNAJC10 ALDH1A2 EBF2 TRIM29 BCL2L11 ZC3H12C EIPR1 SPIDR NHLH1 DMAC1 ATP8A2 CEP112 CDK6 VAX1 MGP ECI2 CHRNA4 ZNF577 PRRG1 C2CD4D ALX4 MGST1 RAB3B ZNF90 OR8D1 CD2AP ZDHHC21 RUMY4 MACF1 OLIG2 RBFOX3 ASIC4 MAGEA12 KDM4B ZBED1 GLT1D1 RGS22 LTA4H COL1A2 MICALL2 MROH5 TEX11 PTPRT NAV1 CLDN7 TRIM26 DBH STAB2 PARM1 CYP1B1 MYZAP LMO3 USP6NL MECOM OR5B3 TRPA1 SLC39A10 TMEM61 SPINK6 CSNK1G3 SELENON RPTN SREBF1 GALNT15 LTBP1 IQSEC3 TMEM230 CRYBG1 HNRNPC TSPAN15 PLEKHG4B LAD1 TRABD2B PTGS1 TNK1 B4GALNT4 MYB PRDM5 PSD3 ITGB8 MYBL2 PHACTR1 SNRPN NKAIN2 BFSP1 LRATD1 SNCAIP IL9R HMGN3 KCNN4 ADAMTSL2 SNX13 IGF2BP2 SYT13 SPATA17 TEAD2 MAN1A1 SPAG6 EPOP HSPA9 TCERG1L FYB1 SHISA9 TMEM242 MOB1A TRIM21 CEACAM3 TTC39C USP12 NBPF4 RPRML CAAP1 ESPN AASDHPPT ANKAR ZNF880 OTUD7A HAO1 MUC5B TRAPPC11 OTX2 USP9Y ARHGEF33 WDR72 CDC42EP4 REEP5 ZBTB38 CNBD2 CHL1 TMEM158 FGF12 CRYBA2 DMD NTN1 GGTLC1 NUDT10 EBF1 DORIP1 RLF EXOC4 ELF3 ZNF626 C3orf22 ADGRB3 SDC1 MCF2L2 NOX4 NKX2-4 IL1RAP FAT1 LRFN4 PPP1R1C HTR3C STXBP6 KCNA4 PPP1R21 LRRIQ3 ZNF85 ST3GAL6 FLRT2 CHD5 TSPYL5 KASH5 CENPC NR0B2 MCC ZNRF4 KCND2 SLFN5 KCNT2 COBL SCN3A HECW1 DAZ2 GUCY1A2 DSC2 TIMM21 SYT17 ZNF814 POU2F3 SOX2 FUT9 MYL7 PTPN14 CCDC179 KCNK16 EFHD2 SYBU TRIM2 MANSC4 FHOD3 TOX2 PRKCQ ZNF114 IPCEF1 BAMBI PPP1R3A RASSF10 MTMR2 RAPGEF2 RAB32 SGPP2 FAM241A CWC27 ERRFI1 SPINK14 MRO SNRPB2 FKBP9 TSHR SOX14 HOPX FBXO27 HEYL BTG3 DOP1B ITPA GHRH TERF1 TOGARAM2 COLGALT1 ITGA1 OLFM1 CCDC33 CAPSL SYCP2L SESN3 ADCK1 LRATD2 SHANK1 TAFA5 EPHB1 CDK5R1 PTPRO SCGB1D2 COL8A1 MAGEB10 TGM6 JAKMIP2 MMUT RPL39L STK32A PAX7 RASA3 ZHX2 MCF2L CAPG ZSCAN5A STYK1 KRT2 PCSK2 PRAME ANKRD7 NEDD1 NIBAN1 RGS17 ATP13A5 TRIB1 BCL6 KLHDC7A PPT1 DEPTOR TLE2 PCDH9 NOCT LMX1A NCAM1 FAM184B EBLN2 ANXA3 RRP15 KCTD14 HLA-B GFOD1 DICER1 RASIP1 PODXL PABPC4 ENGASE ZSCAN30 LIPC SAXO6 FGF20 CIROZ KIT FGF19 SEC11C CPA5 MYC TIMP3 MAP3K13 HNRNPD GCA NAV3 HYLS1 LPP SOCS6 PGK2 PLCL2 FBXW7 KCNH5 NHS KLK12 ASB1 TRPS1 GLYATL1 SEMA3A TRIM69 FLI1 MYH9 BEGAIN CCDC178 SEMA6A SHANK2 TMEM179 PGCKA1 TES TFAP2B GREB1 ZNF695 SCGN LIF GLUL SLC52A3 GPR137B CLDN3 NEFL CCDC34 ACSS1 FOXK1 GJB5 FAM47B TESMIN RIMBP2 PYDC2 MYH14 CDH4 HPCA PLEKHG5 NRG2 HS3ST1 EIF1AY CDH7 CD83 FRMD4A PKP1 DGKI ALOX5AP SSTR5 MPG IGF2BP1 ZNF648 TSN TMEM65 PCDH17 CRHR2 TMEM272 SFSWAP COL4A1 SLC6A11 MACC1 MYL12B ADGRL3 RBMS3 BASP1 ENPEP CRK SLC7A11 ARL17A TAL2 SNX16 PDE7B BARX1 MAGI1 SLC44A5 FOXB1 KANK1 C14orf180 LFNG HEY2 NID2 TBXT RSPO4 ASXL3 TMX1 PRMT8 EFCAB14 SPMIP10 NGF ST7 THNSL2 CYRIA SLC2A10 TMEM132C GLUD2 ASCL2 LDAH CYP26B1 CYB5A ASPH XRN2 CXXC5 DNAJC15 C1QA PCDHB11 RPH3AL ARSD RASGRP1 SIK3 DCK GFI1B GALNT2 MKRN2 PTCHD4 DCP2 OR51E2 ZSWIM2 NKX2-5 ZNF835 ZNF831 KLF5 GTSF1L KLHL29 GPX2 COG2 LY86 DDX18 GABRG2 CCDC102B C14orf93 NUP210 ZIM2 MAGEH1 SPRY2 SINHCAF BDKRB1 CLDN1 MARCHF6 DACT2 TMC1 NLGN4X KLF6 RPH3A OXCT2 FAT3 CASP7 CRIM1 ZFP92 PRKX TP53TG3 VEGFC TFCP2L1 EN2 C7orf33 MOV10L1 RBFOX1 RAB40C CADPS EVX1 CHSY3 CYYR1 MORF4L1 FBLN1 MAD1L1 NF2 FOLH1 RGL1 FGF9 GRK2 DUSP10 FOXD2 MS4A8 ZNF354C FSIP2 USP22 TRIM58 SLC44A3 SYNDIG1 VSTM2A TPRG1 SOX6 MAT2B FOXE3 RNF223 RGS1 AKIRIN1 TMCO4 ANKRD33B AK5 CPZ ARHGAP25 PACS1 ANHX LMNTD1 SRGAP3 CDCA7 LSAMP SLC35F3 OTULINL CMBL TMEM150C RUNX1T1 ANGPTL2 IDO2 SLC45A4 ACSF2 PAPPA TMEM132E SLN CSF3R XDH DMRT2 DAPK1 ADPRHL1 DHX8 WWTR1 MYT1L TNFSF9 SLC5A4 BCAS3 TSPOAP1 KCNH3 ZNF536 VAV1 SYN3 DLG4 PABPC5 PHAF1 IP6K2 PLET1 PARP12 CHRM4 CCSER1 DDC COL5A1 SERPINB13 KLK11 PADI6 BARHL1 RPS4Y1 MSX2 SARDH SPSB1 TMEM63A LYST RPRM DYNAP NRSN1 KRTAP12-1 DLGAP4 TAOK3 TSPAN11 SETBP1 ADAMTS17 CTCFL GABRB3 RCOR1 CAMK2A DYNC1I1 ARHGAP27 GTF2E2 RBCK1 ZIK1 DIAPH3 NCR2 BEND2 IRX2 FAM8A1 PPP1R17 RBBP8NL TSPAN18 NOTCH2NLA L3MBTL4 XKR8 EXOC5 ACADSB SNU13 NALCN SLC12A7 NFATC1 TRAF3IP2 ATP11A MYADM PXDN VSTM4 ZNF215 VAV2 TTLL5 POM121L12 SLA2 EGFLAM MAF PARP9 UNKL RGS5 LRRK1 RTP5 TNFRSF1A TNFRSF11A SEC16B HOXB9 TENM3 RPL38 AMN1 SNTG2 ACTL7B ZFP64 RPS27A CARM1 FLNC KCNK10 TMEM135 SERPINF1 RFX2 GRM3 GALNTL5 RHOJ ZBTB10 HOXB1 ST3GAL1 CNDP2 SRM UNC79 NBPF10 PALMD CEP164 CTNND2 COL23A1 GATA3 ARK2N NECTIN3 SORCS3 BMP2 PIRT GRM7 CEP128 IL1RAPL2 SHROOM2 HSPA2 PKHD1L1 TMEM38B TRIP10 SLC17A9 DDX43 KRT86 ARRDC2 GFI1 GLI2 LAMA4 ZNF676 CAPN2 GSDMC VTCN1 IL15RA SDR42E1 PREP EFS ARHGEF9 ANGPT4 KTN1 MARCHF10 RYR2 ALPK1 CARD18 SYN2 RET SPHKAP SDC2 ASMT SGCD ALCAM MCCC1 ERI3 NALF2 CMC1 ALDH3B2 IL17D CRB1 HRH3 MTSS1 ZDHHC22 PXDC1 ALDH1B1 SEMA5A SP110 CCRL2 ZNF414 CDK5RAP2 BUB3 CLMP PTPRS CRIP2 TUBB4A TNN SP140L PMAIP1 STOX2 XKR9 GNGT1 TAC1 LCP2 ERVV-2 ERAP2 CST7 KLRK1 TMEM252 F7 SH3GL3 CCDC73 FAAP100 EHF DCT DPP10 SH3GL2 TSPAN5 PHLDB2 RBPMS ZFAND3 FOXI3 DIXDC1 PDZRN3 ZNF621 MANEAL TMEM144 PJA1 TRIM56 ERO1B OAS3 SLC24A3 TRIM43B FANCF BTBD17 CPM ALKAL1 MAGI2 XYLT1 PRKG2 CHAF1A TRPM3 C6orf141 CCDC190 ZNF347 FBXO40 CLBA1 DRD2 NTRK2 ITPRIPL2 SUGP2 NTRK1 KRT18 ASS1 CELF2 ATP8B1 ETFB KAZN ADGRD1 NRXN3 GTF3C4 HEPACAM2 HOXB7 CHGA ZNF132 MYO10 CA10 TP53TG3D MAS1 CXXC4 NMBR RGS20 SCRN3 KBTBD2 C1orf94 RTTN TC2N ZIC5 ID4 UNC93A SALL1 SPATA31A5 RASSF6 SLC8A3 PCTP RAPSN UVRAG YWHAQ BTBD19 CLNK SLC15A5 B3GALT5 CACNA2D3 MCMDC2 SLC25A47 PACSIN1 SIX2 ACCS EFCAB11 SPDYA ERP27 GNB3 ESRRG AANAT PDE4D KHDRBS2 KRTAP10-8 MBIP UGP2 KCNB2 FRG1 PTPRD CCDC91 GLIS3 PKNOX2 SZT2 INHBB TMEM200C PAX5 KCNK9 PALLD BMP8B NCALD BCAT1 ZFHX4 KLK3 MAD2L1 BMP7 ADA2 RIT2 SCAF11 CFAP298 PSAT1 AMD1 TRHR ZNF875 GSTO2 ARID1B GUCY2C C5orf46 FAM107B SYT10 GRP ZNF382 DBI RNLS KLF4 KRTCAP3 HOXB3 DSCAML1 ADAMTSL4 PCDHA11 MUC7 GXYLT1 CYSLTR2 AGPAT2 TRIP6 RNF183 GLDN CALN1 HLA-A LSR TMEM45B ZEB2 SEC22B HABP2 KCTD15 PDE4B ADAMTS2 ALDH1A3 PCGF5 SRRM4 RAPH1 PLG TNS3 ST8SIA5 NDUFS5 EYA1 CCDC68 RIGI ZNF302 ARHGEF35 NWD1 TFDP1 S100A11 LHX6 CTNNA2 PARVA FOXG1 OXA1L SOX5 NMD3 TBX5 FUT8 DOK6 PNPLA2 EPG5 KCNJ2 KRT7 ZFY ARHGAP42 CNTN6 TPCN2 SYNE3 ERCC6L2 AZGP1 CACNA1G C6orf118 DNAH5 MYO9B PCBP3 TMCO5A PIK3R5 RTL3 OTOL1 ACSM2B DYNLRB2 BSX KCNQ3 DGKB SOX11 ZNF706 ILDR1 SMIM22 THSD7A GJB1 ADCY2 PARD3 PAX9 PLCB1 BUD31 OSBP2 LANCL3 GAD2 CDC42EP3 ZSCAN31 FBXO15 EMSY DMXL2 UTY BRINP1 NOL4 NLGN1 ARHGAP24 HOXB13 TPRA1 GCNT2 ABCC1 GRIP1 TMSB4Y ST18 PRKAR1B FMR1NB COMMD5 EMC2 ZSCAN1 SALL3 NKX6-1 IER3 TECTA EPHA7 SNTB1 SP100 SLC22A15 CACNA2D1 RGS12 ANKRD35 ELF1 FAM3B NELL1 CAMTA2 SLC35F4 GALNT7 ZBTB20 NKX2-2 PTPRZ1 KIAA1755 RALYL FXYD3 SLC6A15 USP40 BMPER PEX2 CTAGE1 VGLL3 ZXDB SLC16A2 RBM47 RGS21 SMAD7 MICB CLIC6 ADRA2A SASH1 ZNF793 RGPD1 GAS7 MAL2 EYS ITPRID1 KAT2B ZNF804A PARP8 NELL2 MAP1LC3C GALNT3 SKAP1 PGM1 VDAC3 ZNF565 OXR1
Column: mmc6.xlsx-Supplementary_table-Unnamed_14
Caption: the 4 subtypes ASCL1, NEUROD1, POU2F3, and YAP1 produced 4 main clusters (Figure 3C; **Table S5**)  Table S5. Enhancer clustering results, related to Figure 3Annotation and quantification results of the most variable enhancers for each cell line used during analysis

Paper: PMC9619308 (part 1 of 2)
